Paper: PMC6053425 (part 2 of 2)
Gene lists read by software from the paper's tables and supplementary files (Rummagene). Names were converted to human gene symbols, whatever the organism studied; row order is not kept.

Column: 41467_2018_5258_MOESM23_ESM.xlsx-dif_expression-Unnamed_1
Caption: GO terms included six related to mitosis (Supplementary Fig. 8d), and 224 out of 24**9**  Supplementary Data 9
Genes (1764): AAMDC ABCA1 ABCA13 ABCA3 ABCA6 ABCA8 ABCC9 ABCD4 ABCF3 ABHD4 ABI3BP ABLIM1 ABLIM3 ABTB1 ABTB2 ACBD7 ACCS ACD ACE ACTN4 ACVR2B ADAM12 ADAM23 ADAMTS10 ADAMTS14 ADAMTS15 ADAMTS3 ADAMTS5 ADAMTSL1 ADAMTSL4 ADD2 ADGRG6 ADGRL1 ADGRL2 ADGRL4 ADIRF ADISSP ADM ADM2 ADORA2B ADPRHL1 ADTRP AFAP1 AFAP1L1 AGPAT4 AGRN AGTR1 AHDC1 AHNAK2 AIFM2 AK1 AK5 AKAP9 AKR1C1 AKR1C3 AKT1S1 ALDH1A3 ALDH1L2 ALG10B ALPK1 ALS2CL ALYREF AMIGO1 AMOTL1 ANGPT1 ANGPTL4 ANK2 ANKH ANKRD10 ANKRD34A ANKRD42 ANLN ANO8 AP1G2 AP1S2 AP4B1 APBA2 APBB3 APLP2 APOBEC3B APOL3 ARAP3 ARHGAP11B ARHGAP12 ARHGAP20 ARHGAP24 ARHGAP32 ARHGEF11 ARHGEF39 ARID5A ARID5B ARL4A ARL4C ARL4D ARL6IP1 ARMCX2 ARMCX3 ARMCX4 ARMH4 ARRDC3 ARSJ ASAP2 ASPN ATF3 ATG2B ATM ATOH8 ATOSA ATOSB ATP23 ATP6V0A1 ATP6V0E2 ATP6V1A ATP8B1 ATP8B3 ATP8B4 ATP9A ATXN7L1 AUNIP AURKA AUTS2 AXIN1 AXIN2 AZIN2 B3GALNT1 B4GALNT4 B4GALT6 BAALC BAP1 BARD1 BBC3 BCAR1 BCR BDH1 BDNF BEND7 BEX3 BICRAL BIRC3 BIRC5 BMF BMP2 BMPR2 BORA BRD2 BRD8 BRINP1 BRIP1 BRSK1 BTBD19 BTG3 BUB1 BUB1B C11orf87 C11orf96 C1GALT1C1 C1QTNF1 C1QTNF2 C1R C1RL C1S C1orf198 C1orf54 C1orf74 C2orf81 C3 C5 C6orf132 C8orf48 C8orf58 C9orf72 CABIN1 CABYR CACTIN CADM1 CALB2 CALCOCO1 CALHM5 CALM3 CANT1 CAPN15 CAPN5 CAPS CARD6 CARMIL1 CASP10 CBLB CBX1 CBX4 CBX5 CBX8 CCDC107 CCDC142 CCDC186 CCDC32 CCDC85A CCDC85C CCHCR1 CCIN CCL2 CCN2 CCNA2 CCNB1 CCNB2 CCND1 CCNE2 CCNG2 CCNH CCNL1 CCPG1 CD109 CD226 CD44 CD9 CDC14B CDC20 CDC25A CDC25C CDC42EP1 CDC42EP2 CDCA2 CDCA5 CDCA7 CDCA7L CDCA8 CDH13 CDH4 CDK1 CDK2 CDK5RAP2 CDK8 CDKN1A CDKN3 CDON CDT1 CEBPB CEBPD CELSR2 CEMIP CENPA CENPB CENPM CENPN CENPO CENPQ CENPU CENPV CENPW CEP19 CEP192 CEP55 CEP70 CEP85 CERCAM CFAP44 CGNL1 CH25H CHAC1 CHD2 CHD7 CHERP CHIC1 CHMP1B CHST3 CHURC1 CIART CIT CITED2 CKAP2 CKB CKS2 CLCN3 CLDN11 CLGN CLK2 CLMP CLN8 CLU CMSS1 CMYA5 CNIH3 CNIH4 CNN2 CNRIP1 CNTRL CNTROB COL11A1 COL13A1 COL18A1 COL1A2 COL22A1 COL27A1 COL4A1 COL4A5 COL6A1 COLEC12 COLGALT2 COQ10A COQ2 CORO2A CORO6 COX7A1 CPA4 CPAP CPD CPE CPEB1 CPM CPNE2 CPNE8 CREB1 CREB3L1 CREB5 CREBL2 CREBRF CRISPLD2 CRY2 CRYZ CSK CSMD2 CSNK2A2 CSRNP1 CSRNP2 CSRP1 CTC1 CTHRC1 CTNNAL1 CUBN CXCL1 CXCL2 CXCL3 CXCL6 CXCL8 CYB561 CYBA CYGB CYLD CYP1B1 CYP26B1 CYP27A1 DAAM2 DACT3 DBF4 DBF4B DBP DCBLD2 DCK DCLK1 DCLK2 DDIAS DDIT3 DDIT4 DDX10 DDX18 DDX39A DDX39B DDX47 DDX54 DEDD2 DEF6 DENND3 DEPDC1 DEPDC1B DEPP1 DES DGAT2 DGCR8 DGKZ DHCR24 DHRS1 DIAPH3 DIRAS3 DKC1 DLGAP5 DLX2 DNAAF11 DNAJB1 DNAJB9 DNAJC22 DNM2 DNM3 DNMT1 DOCK2 DOCK4 DOHH DOK6 DOP1A DORIP1 DPH5 DPP4 DPT DPY19L3 DPYSL4 DST DTWD1 DTX2 DTX3 DTYMK DUSP1 DUSP11 DUSP6 DYNLL1 DYNLT3 DYRK1B DZIP3 E2F2 E2F4 E2F5 EBF2 EBNA1BP2 ECE1 ECHDC2 ECM1 ECT2 EDEM3 EEF1A2 EEF2K EEPD1 EFNA5 EGR1 EGR3 EID2 EIF2AK3 ELAPOR1 ELAPOR2 ELAVL1 ELFN2 EMC10 EMC9 EMCN EMD EML4 EML6 EMX2 EN1 ENDOD1 ENO3 ENPP1 ENPP2 ENPP4 EPB41 EPHB1 EPHB3 ERCC6L ERFE ERG ERVK3-1 ESPL1 ESYT3 ETS1 ETV1 ETV4 EVA1C EXPH5 EYA2 EZH2 EZR F2R F2RL1 FAM107B FAM110B FAM111B FAM117B FAM180A FAM217B FAM219B FAM241A FAM43A FAM76A FANCD2 FANCE FANK1 FAR2 FARP2 FAT4 FAXDC2 FBL FBXL20 FBXL7 FBXL8 FBXO32 FBXO33 FBXO5 FBXO6 FCRLA FCRLB FEM1C FER FGD4 FGD6 FGF13 FGF7 FHL3 FIBCD1 FIBIN FIRRM FKBP14 FKBP5 FKBP7 FKBP9 FKBPL FLI1 FLOT1 FLRT2 FMNL1 FMOD FNDC1 FOS FOSB FOXF1 FOXF2 FOXJ3 FOXL1 FOXM1 FOXP4 FRAT2 FRS3 FSD1 FST FUBP1 FUCA1 FYCO1 FZD6 FZD7 G2E3 GAA GABRB3 GAL GALNT15 GALNT5 GAREM1 GARRE1 GAS2L3 GAS7 GATA2 GBE1 GBP1 GCLC GDF5 GDNF GEMIN8 GFPT1 GFPT2 GGH GHR GINS4 GJC1 GLI3 GLI4 GLIPR1 GLIS1 GLRB GLRX5 GMIP GNB4 GNG11 GORAB GOT1 GPC4 GPR155 GPR173 GPRC5A GPSM2 GRAMD2B GRB14 GREB1L GREM2 GRIA3 GRK6 GRPR GSTM1 GSTM3 GSTZ1 GTPBP2 GTPBP3 GTPBP6 GTSE1 GUCY1B1 GULP1 GYPC GYPE H1-0 H1-1 H1-2 H1-3 H1-4 H1-5 H2AC11 H2AC12 H2AC13 H2AC14 H2AC16 H2AC20 H2AC4 H2AC6 H2AC8 H2AX H2BC11 H2BC12 H2BC13 H2BC14 H2BC15 H2BC17 H2BC21 H2BC3 H2BC5 H3C1 H3C10 H3C11 H3C12 H3C2 H3C3 H3C7 H4C1 H4C16 H4C2 H4C3 H4C4 H4C5 H4C6 H4C8 HAPLN1 HARBI1 HAS2 HAUS8 HBEGF HBP1 HCN3 HDAC9 HDGF HECW1 HECW2 HELLS HEPH HERPUD1 HFE HHIPL1 HIP1 HJURP HLA-B HLA-C HLA-F HLA-G HLX HM13 HMCN1 HMG20B HMGB2 HMGB3 HMGN2 HMMR HMOX1 HNRNPA0 HNRNPC HNRNPDL HNRNPR HOMER3 HOXA13 HOXA5 HOXA7 HOXA9 HOXB2 HOXB3 HOXB4 HOXB7 HOXC10 HOXC11 HOXC4 HOXC6 HOXC8 HOXD9 HPS6 HR HSD3B7 HSPA1A HSPA1B HSPB7 HSPB8 HTR2A HTR7 HTRA1 HUNK HYI ICAM1 ID1 ID2 ID4 IDS IDUA IER2 IER3 IER5 IER5L IFIT1 IFIT3 IFITM1 IFITM10 IFITM3 IFNAR1 IGDCC4 IGF2BP3 IGF2R IGFBP2 IGFBP4 IGFBP5 IGIP IKZF2 IL13RA2 IL17RD IL20RB ILF2 IMPA1 IMPA2 INHBA INHBB INKA2 INPP4B INSIG1 INSIG2 INSR INSYN1 INSYN2A INSYN2B INTS5 IPMK IQGAP3 IRAG1 IRF1 IRF2BPL IRS2 ITGA11 ITGA2 ITGAV ITGB2 ITGB5 ITGBL1 ITM2C ITPR1 JADE3 JARID2 JCAD JMY JPH2 JUN JUNB JUND JUP KALRN KATNA1 KBTBD7 KCNJ15 KCNJ2 KCNJ8 KCNK1 KCNK2 KCNK6 KCNN4 KCNS3 KCTD21 KCTD7 KDELR3 KDM1A KDM4D KDM5A KDSR KHDRBS1 KHDRBS3 KIAA0586 KIAA1217 KIAA1755 KIF14 KIF15 KIF18A KIF20A KIF22 KIF23 KIF24 KIF2C KIF4A KIFAP3 KIFC1 KIFC2 KIFC3 KIRREL3 KLF2 KLF3 KLF4 KLF6 KLF9 KLHL24 KLHL28 KLHL29 KLHL9 KMT5C KNSTRN KNTC1 KRT19 KRT8 KRTAP1-5 KRTAP2-3 KY L3HYPDH LAMA3 LAMA5 LAMC2 LBH LBHD1 LBR LDB2 LDLRAP1 LGALS3BP LGR4 LIF LIFR LIG1 LIMCH1 LIN9 LIPE LMAN2L LMBR1L LMBRD1 LMNB1 LMNB2 LMO4 LMOD1 LNX1 LOXL3 LPIN3 LRCH4 LRP5 LRRC2 LRRC20 LRRC32 LRRCC1 LRRFIP2 LRRK2 LRRN4CL LSAMP LSM14B LSM4 LTBP4 LURAP1L LY6G5B LY6K LYN LYPLA2 MAB21L1 MAD2L1 MAD2L2 MAF MAFB MAFG MAGEH1 MAMDC4 MAML1 MAML2 MAML3 MAN1A1 MAN2B1 MANEAL MAP10 MAP1A MAP2K7 MAP3K4 MAP3K7CL MAP4K2 MAP6 MAPK8 MAPRE1 MAPRE2 MARCHF3 MARS2 MASP1 MAST3 MAST4 MATN2 MATR3 MBOAT2 MCEE MCL1 MCM7 MCMBP MDM4 MECOM MED27 MED30 MEF2C MEF2D MEGF9 MEIS1 MEST MFAP5 MFGE8 MFHAS1 MFSD1 MFSD6 MIA2 MIA3 MICAL2 MIDN MIEF2 MIF4GD MIMS2 MINAR1 MINDY2 MIOS MITF MKI67 MKX MLF2 MLKL MLLT1 MMAA MMACHC MME MMP1 MMP12 MMP14 MMP16 MMP2 MMRN2 MN1 MNT MOB1B MOCOS MPP2 MPP3 MRPL39 MRPL9 MRPS7 MSC MSMO1 MST1 MSX1 MT1E MTA1 MTA2 MTFR2 MTMR6 MTMR9 MTRFR MTSS1 MTURN MXD1 MXD4 MXI1 MYADM MYBL2 MYC MYD88 MYEF2 MYH3 MYO1D MYO6 MYOCD MYPN MZF1 MZT2B NAAA NACC1 NAP1L4 NAPEPLD NAT10 NATD1 NAV2 NBEA NBEAL1 NBPF14 NBPF19 NBPF3 NCAPD2 NCAPG2 NCAPH2 NCKAP5L NCOA2 NCSTN NDC80 NDE1 NDN NDRG1 NDRG3 NECTIN1 NEDD4L NEK2 NEK6 NELFB NETO2 NFATC2 NFIB NFKB2 NFKBIA NFKBIZ NGEF NHSL1 NKTR NKX2-6 NKX3-1 NLGN1 NOG NOP58 NOSIP NOTCH1 NPAS1 NPC2 NPM1 NPR3 NPTX1 NR1D1 NR1D2 NR2F6 NR4A1 NR4A2 NR5A2 NRF1 NRG1 NRM NRN1 NRP1 NRP2 NRXN3 NSD2 NT5E NTN1 NTNG1 NTNG2 NUAK2 NUDCD1 NUF2 NUP188 NUP35 NUP37 NUP93 NUP98 NXN NXT1 OAS2 OAS3 OBSCN OCIAD2 ODF2 OIP5 OLFM2 OPLAH OSBP2 OSBPL6 OSBPL8 OSGIN1 OSR1 OTULINL P2RX7 P4HA2 P4HA3 PABIR1 PABPC5 PAFAH1B3 PAK4 PALM PAM PAMR1 PAPOLG PAPPA PAPSS2 PAQR3 PARP1 PARP10 PARP16 PARPBP PAX6 PAX8 PBK PBX1 PC PCBD1 PCDH18 PCDHGA10 PCDHGA2 PCDHGA4 PCDHGA8 PCDHGC5 PCMTD1 PCMTD2 PCSK1 PCYOX1 PDCD4 PDE11A PDE4B PDE4DIP PDE5A PDGFD PDK3 PDLIM7 PEAR1 PEG10 PENK PER1 PER3 PES1 PEX11B PFDN1 PFN2 PGAM5 PGBD4 PGGHG PGM2 PGM2L1 PGPEP1 PHACTR2 PHF19 PHKA1 PHLDA1 PIGC PIK3IP1 PIK3R1 PIM1 PIM2 PIMREG PINK1 PIP5KL1 PIR PITPNM3 PITX2 PJA2 PKDCC PKN3 PKP4 PLA2G4C PLAG1 PLAT PLCB4 PLCL1 PLD3 PLEC PLEKHA1 PLEKHA2 PLEKHA6 PLEKHF1 PLEKHM3 PLK1 PLK2 PLK3 PLOD1 PLOD2 PLPP1 PLPP2 PLPP3 PLPP5 PLTP PLXNA2 PLXNA4 PLXNB1 PLXNB3 PM20D2 PMAIP1 PMEPA1 PNPLA3 PNPLA4 PNPLA8 PNPT1 PNRC1 POC1A POC5 PODN POLQ POLR1E POLR2C POLR2E POMGNT2 POPDC1 POPDC3 PPFIBP1 PPFIBP2 PPIH PPIL1 PPIL4 PPIP5K1 PPM1B PPM1K PPME1 PPP1R15A PPP1R3C PPP1R3D PPP1R3E PPP1R3G PPP2R5D PPP4R4 PPT2 PRC1 PRDM1 PRDM16 PRELID2 PRICKLE1 PRICKLE2 PRIM2 PRKG1 PRLR PRMT2IP PRPSAP1 PRR11 PRR7 PRRC1 PRUNE2 PSAT1 PSG1 PSPC1 PSRC1 PSTPIP2 PTCHD4 PTGER2 PTGES PTGFRN PTGIR PTHLH PTMS PTN PTPN22 PTPRB PTPRJ PTPRQ PTTG1 PUS3 PUS7 PXYLP1 PYGO2 QPCT RAB10 RAB27B RAB29 RAB2B RAB36 RAB3IP RAB43 RAB6B RAB8A RABIF RACGAP1 RAD51 RAD51C RAET1E RANBP17 RAP1GAP2 RASA1 RASD2 RASGRP1 RASL10B RASL11A RASSF3 RASSF7 RASSF9 RAVER1 RAVER2 RBL1 RBM12 RBM14 RBM23 RBM42 RBM43 RBMX RBPJ RBPMS RCAN3 RCC1 RCN3 RCOR1 REEP4 RELB RELN REP15 REXO1 RFLNA RFTN2 RFWD3 RFX8 RGL1 RGMB RGS14 RGS20 RGS4 RHBDF1 RHBDF2 RHNO1 RHOB RHOU RIMS2 RIN2 RIN3 RIPK4 RMDN2 RNF112 RNF128 RNF139 RNF144B RNF150 RNF152 RNF26 RNF4 RNFT2 RNMT ROBO3 ROR1 RORA RPL22L1 RPL39L RPS16 RPS28 RPS6KA5 RRAD RRM2 RRM2B RRP1B RRP7A RSRP1 RTKN2 RTL3 RUNX2 RUNX3 RUSC1 RUSC2 RUVBL2 S100A4 S1PR3 SAE1 SALL2 SAMD11 SAMD12 SAMD14 SAP130 SAP30 SAPCD2 SAT1 SATB1 SATB2 SCAMP1 SCAMP2 SCFD2 SCIN SCLT1 SCMH1 SCN9A SCRIB SCUBE2 SCUBE3 SDC1 SDC4 SECTM1 SELPLG SEMA3B SEMA4C SEMA5A SEMA6C SEMA6D SEPHS1 SEPTIN6 SERINC1 SERPINA1 SERPINB2 SERTAD2 SERTAD3 SESN2 SETD7 SETDB2 SEZ6L2 SF3A3 SFPQ SFRP2 SFT2D3 SGCD SGCE SGIP1 SGK1 SGO1 SH2D5 SH3D19 SH3RF3 SH3TC2 SHC3 SIM1 SIMC1 SIPA1 SKA3 SKAP2 SKIL SLC10A7 SLC16A7 SLC1A2 SLC1A3 SLC22A15 SLC22A23 SLC22A4 SLC22A5 SLC25A10 SLC25A29 SLC25A4 SLC27A1 SLC29A4 SLC2A1 SLC2A12 SLC2A13 SLC30A1 SLC33A2 SLC35F2 SLC35H1 SLC38A2 SLC38A5 SLC38A7 SLC39A1 SLC39A13 SLC43A3 SLC4A11 SLC4A7 SLC4A8 SLC61A1 SLC67A1 SLC6A15 SLC6A17 SLC7A11 SLFN5 SMAD3 SMAD7 SMAGP SMARCA4 SMARCAD1 SMARCB1 SMIM14 SMO SMOC1 SMPD4 SMPDL3A SNAPC1 SNCAIP SNN SNRNP35 SNRPA SNRPB SNRPC SNX33 SNX4 SORBS1 SORCS2 SOWAHC SOX4 SOX9 SP4 SPA17 SPAG5 SPARC SPATA18 SPATS2L SPC24 SPECC1 SPECC1L SPIDR SPIN4 SPINDOC SPINT2 SPOCD1 SPOCK1 SPP1 SPRY2 SPRY4 SPRYD3 SPSB2 SPTLC3 SQOR SRF SRP68 SRR SRRM2 SRSF8 SSH2 SSH3 SSRP1 ST6GALNAC4 STARD5 STARD8 STAT2 STC1 STC2 STEAP2 STEAP3 STK11 STMN1 STOM STOML2 STRIP1 SULF2 SUN2 SUPT20H SUSD1 SUV39H1 SUZ12 SVEP1 SYDE1 SYMPK SYNE1 SYNGAP1 SYNGR2 SYPL2 SYT11 TACC3 TAF1D TAF6 TAGLN TAP1 TBC1D1 TBC1D17 TBC1D8B TBK1 TBX1 TBX2 TCEAL8 TCEAL9 TCEANC TCF3 TCF7L2 TCOF1 TCP11L2 TDP1 TEAD4 TEF TEK TENM2 TENM3 TENT5B TEP1 TFEB TFPI2 TGFA TGFBR2 TGFBR3 THAP4 THBD THBS2 THNSL2 THSD1 THSD4 THY1 TIAM2 TINAGL1 TIPARP TIPE1 TK1 TLE3 TLE4 TLR4 TM2D3 TMCO6 TMEM106C TMEM119 TMEM121 TMEM132A TMEM132B TMEM158 TMEM160 TMEM170B TMEM198 TMEM25 TMEM33 TMEM47 TMEM50B TMEM71 TMEM87B TMEM9 TMOD2 TNFAIP3 TNFRSF10A TNFRSF10C TNFRSF10D TNFRSF11B TNFRSF19 TNFRSF1B TNIP1 TNIP3 TNNT1 TNPO2 TNRC6C TNXB TOM1 TOMM40 TOP2A TOP6BL TOPORS TOR2A TOX2 TP53I11 TP53INP1 TPCN1 TPD52L1 TPK1 TPX2 TRAF2 TRAF5 TRAIP TRIB1 TRIB2 TRIM13 TRIM14 TRIM25 TRIM28 TRIM52 TRIM55 TRIM59 TRIM69 TRIOBP TRIP13 TRMT9B TRMU TROAP TRPM4 TRPS1 TRPV2 TSC22D1 TSC22D2 TSC22D3 TSHZ2 TSPAN18 TSPYL2 TST TTC3 TTC9C TTF2 TTK TUBA1C TUBA4A TUBB3 TUBG2 TWIST1 TWIST2 U2AF2 UACA UBALD2 UBAP1L UBASH3B UBC UBE2N UBE2S UBE2T UBQLN2 UBR3 UHMK1 UHRF1 ULBP1 UQCC2 USP14 USP35 USP53 UST UTP4 VAMP1 VAMP2 VANGL1 VASP VAT1 VAT1L VCL VDR VLDLR VMAC VMP1 VPS13C VPS25 VPS4A VWA5A WBP11 WDFY1 WDR19 WDR4 WDR43 WDR45 WDR45B WDR5 WDR5B WDR62 WDR81 WIPI1 WIZ WNT16 WNT2 WNT9A WRNIP1 WWC1 WWC2 XAF1 XG YPEL2 YPEL3 YPEL5 YWHAH YY1AP1 ZBTB3 ZBTB6 ZC3HAV1 ZC3HC1 ZCCHC3 ZFP14 ZFP36 ZFP36L1 ZFP37 ZFYVE28 ZHX1 ZIC4 ZKSCAN4 ZKSCAN7 ZMAT3 ZMYND10 ZNF112 ZNF121 ZNF155 ZNF16 ZNF175 ZNF180 ZNF2 ZNF217 ZNF219 ZNF222 ZNF224 ZNF225 ZNF226 ZNF230 ZNF235 ZNF251 ZNF324 ZNF33A ZNF34 ZNF354B ZNF385D ZNF394 ZNF395 ZNF416 ZNF419 ZNF436 ZNF48 ZNF492 ZNF496 ZNF503 ZNF518B ZNF521 ZNF536 ZNF544 ZNF547 ZNF549 ZNF555 ZNF571 ZNF574 ZNF579 ZNF594 ZNF608 ZNF610 ZNF623 ZNF624 ZNF646 ZNF667 ZNF668 ZNF672 ZNF681 ZNF730 ZNF775 ZNF791 ZNF792 ZNF830 ZNF844 ZNF891 ZNHIT2 ZXDA ZYG11A

Column: 41467_2018_5258_MOESM28_ESM.xlsx-overlap_87y_siFoxM1_dndK_50-Unnamed_1
Caption: altered in 87 y FoxM1-dNdK and 10 y siFoxM1 samples (Fig. 6c; Supplementary Data **14**)  Supplementary Data 14
Genes (154): AKAP8 ANAPC1 ANAPC10 ANAPC13 ANAPC7 ANLN ASPM AURKA AURKB BIRC5 BOD1 BORA BUB1 BUB1B BUB3 CCNA2 CCNB1 CCNB2 CCNF CCNG1 CCNG2 CCNK CD2AP CDC20 CDC23 CDC25A CDC25B CDC25C CDC27 CDC6 CDCA2 CDCA3 CDCA5 CDCA8 CDK1 CDK2 CENPE CENPF CENPV CEP164 CEP55 CETN3 CHMP1A CIT CKAP5 DDX11 DLGAP5 DSCC1 EML4 ERCC6L ESPL1 FBXO5 FSD1 FZR1 HAUS4 HAUS6 HAUS7 HAUS8 HELLS HGF HMGA2 INCENP KATNA1 KIF11 KIF15 KIF18A KIF20B KIF22 KIF23 KIF2C KMT5A KNTC1 LMLN LRRCC1 LZTS2 MAD2L1 MAD2L2 MAP9 MAPRE1 MAPRE2 MAPRE3 MAU2 MIS18A MIS18BP1 NCAPD2 NCAPD3 NCAPG NCAPG2 NCAPH NDC80 NDE1 NEDD1 NEDD9 NEK2 NEK3 NEK6 NIPBL NUDC NUF2 NUP37 NUP43 NUSAP1 OIP5 PBK PBRM1 PDS5A PDS5B PES1 PKMYT1 PLK1 PMF1 PTTG1 RAD21 RAN RCC1 RCC2 RGS14 RNF8 RRS1 RUVBL1 SAC3D1 SACK1D SEH1L SGO1 SIRT2 SKA1 SKA2 SKA3 SMC1A SMC2 SMC4 SPAG5 SPC24 SPC25 SPDL1 STAG2 SUGT1 TARDBP TENT4A TENT4B TIMELESS TIPIN TPX2 TUBB TXNL4B UBE2C USP16 VCPIP1 WEE1 ZC3HC1 ZNF830 ZW10 ZWILCH ZWINT

Column: 41467_2018_5258_MOESM17_ESM.xlsx-SASP_list_rationale-Unnamed_1
Caption: RNA-seq revealed that the abundance of **3**  Supplementary Data 3
Genes (132): ADIPOQ AGRP ANG ANGPT2 AREG AXL BDNF BMP4 BMP6 BTC CCL1 CCL11 CCL13 CCL15 CCL16 CCL17 CCL18 CCL19 CCL2 CCL20 CCL22 CCL23 CCL24 CCL25 CCL26 CCL27 CCL28 CCL3 CCL4 CCL5 CCL7 CCL8 CDKN1A CDKN2A CNTF CSF1 CSF2 CSF3 CX3CL1 CXCL1 CXCL11 CXCL12 CXCL13 CXCL2 CXCL3 CXCL5 CXCL6 CXCL8 CXCL9 EGF EGFR FAS FGF2 FGF4 FGF6 FGF7 FGF9 FLT3LG GDNF GLB1 HGF ICAM1 ICAM3 IFNG IGF1 IGF1R IGFBP1 IGFBP2 IGFBP3 IGFBP4 IGFBP6 IGFBP7 IL10 IL11 IL12A IL12B IL13 IL15 IL16 IL17A IL1A IL1B IL1R1 IL1RN IL2 IL2RA IL3 IL33R IL4 IL5 IL6 IL6R IL6ST IL7 KITLG LEP LMNB1 LTA MIF MMP1 MMP10 MMP12 MMP3 MST1 NGF NTF3 NTF4 OSM PDGFB PGF PIGF PLAU PLAUR PPBP TGFB1 TGFB3 THPO TIMP1 TIMP2 TNF TNFRSF10C TNFRSF10D TNFRSF11B TNFRSF18 TNFRSF1A TNFRSF1B TNFSF14 TNFSF18 TYRO3 VEGFA VEGFD XCL1

Column: 41467_2018_5258_MOESM20_ESM.xlsx-DREAM_MMBFoxM1_targets-Fischer_M_et_al_Nucleic_Acids_Res_2016
Caption: −0.85; false discovery rate (FDR) < 5%; likelihood ratio test; Supplementary Data 1). Indeed, 3**6**  Supplementary Data 6
Genes (244): ANLN ANP32E ARHGAP11A ARHGAP19 ARHGEF39 ARL6IP1 ASF1B ASPM ASXL1 ATAD2 ATAD5 ATF7IP AURKA AURKB BIRC5 BORA BRD8 BUB1 BUB1B BUB3 C2orf69 C5orf34 CACYBP CAND1 CBX3 CBX5 CCDC34 CCNA2 CCNB1 CCNB2 CCNF CDC20 CDC25A CDC25B CDC25C CDCA2 CDCA3 CDCA5 CDCA8 CDK1 CDKN2C CDKN2D CDKN3 CENPA CENPE CENPF CENPL CENPN CENPO CENPW CEP192 CEP295 CEP55 CHEK2 CIP2A CIT CKAP2 CKAP2L CKAP5 CKS1B CKS2 CMC2 CMSS1 CNOT1 DARS2 DBF4 DBF4B DCAF16 DCLRE1C DCP2 DEPDC1 DEPDC1B DLGAP5 DR1 DTL DZIP3 E2F8 ECT2 EIF2AK3 EIF3B EIF4E ESCO2 ESPL1 EZH2 FAM110A FBXO5 FNBP4 FZR1 G2E3 GAS2L3 GPSM2 GRK6 GTPBP2 GTSE1 H2AC11 H2AC15 H2AC16 H2AC17 H2AC21 H2AC7 H2AC8 H2AX H2AZ1 H2AZ2 H2BC10 H2BC17 H2BC4 H2BC7 H2BC9 H3C4 H3C7 H3C8 H4C3 HASPIN HJURP HMGB2 HMMR HNRNPA0 HNRNPA1 HNRNPA2B1 HYLS1 IFT80 ILF3 INCENP INTS7 IPO11 IQGAP3 JPT1 KCTD9 KIF11 KIF14 KIF15 KIF18A KIF18B KIF20A KIF20B KIF23 KIF24 KIF2C KIF4A KIFC1 KMT5A KNSTRN KPNA2 KPNB1 LARP7 LBR LDLR LIAS LIN9 LMNB1 LSM3 LSM5 MAD2L1 MDC1 METTL4 MIS18BP1 MKI67 MRPS18B MTF2 MTFR2 MXD3 MZT1 NCAPD2 NCAPG NCAPH NDC1 NDC80 NEK2 NUCKS1 NUDCD2 NUF2 NUP205 NUP35 NUP98 NUSAP1 ODF2 OIP5 PARPBP PCNT PDS5B PGAP2 PGP PHF19 PIF1 PIM1 PIMREG PLK1 PLK4 POC5 POLE PPP1R10 PRC1 PRR11 PSRC1 PTGES3 PTTG1 RACGAP1 RAD21 RAD54L RANGAP1 REEP4 REXO5 RFWD3 RNF26 RRM2 RSBN1 RUMY4 SACK1D SCLT1 SF3B3 SFPQ SGO1 SGO2 SKA1 SKA2 SLC25A40 SMC3 SMC4 SMCHD1 SMIM14 SPAG5 SPC25 SS18 STIL STK17B TACC3 TAF5 TCERG1 TICRR TOMM40 TOP2A TOR1AIP1 TPX2 TROAP TTF2 TTK TUBA1C UBE2C UBE2S UBE2T USP1 WEE1 ZGRF1

Column: 41467_2018_5258_MOESM20_ESM.xlsx-DREAM_MMBFoxM1_targets-Unnamed_1
Caption: −0.85; false discovery rate (FDR) < 5%; likelihood ratio test; Supplementary Data 1). Indeed, 3**6**  Supplementary Data 6
Genes (244): ANLN ANP32E ARHGAP11A ARHGAP11B ARHGAP19 ARHGEF39 ARL6IP1 ASF1B ASPM ASXL1 ATAD2 ATAD5 ATF7IP AURKA AURKB BIRC5 BORA BRD8 BUB1 BUB1B BUB3 C2orf69 C5orf34 CACYBP CAND1 CBX3 CBX5 CCDC34 CCNA2 CCNB1 CCNB2 CCNF CDC20 CDC25A CDC25B CDC25C CDCA2 CDCA3 CDCA5 CDCA8 CDK1 CDKN2C CDKN2D CDKN3 CENPA CENPE CENPF CENPL CENPN CENPO CENPW CEP192 CEP295 CEP55 CHEK2 CIP2A CIT CKAP2 CKAP2L CKAP5 CKS1B CKS2 CMC2 CMSS1 CNOT1 DARS2 DBF4 DBF4B DCAF16 DCLRE1C DCP2 DEPDC1 DEPDC1B DLGAP5 DR1 DTL DZIP3 E2F8 ECT2 EIF2AK3 EIF3B EIF4E ESCO2 ESPL1 EZH2 FAM110A FBXO5 FNBP4 FZR1 G2E3 GAS2L3 GPSM2 GRK6 GTPBP2 GTSE1 H2AC11 H2AC12 H2AC15 H2AC16 H2AC17 H2AC21 H2AC7 H2AC8 H2AX H2AZ1 H2AZ2 H2BC17 H2BC9 H3C2 H3C3 H3C4 H3C7 H3C8 H4C3 HASPIN HJURP HMGB2 HMMR HNRNPA0 HNRNPA1 HNRNPA2B1 HYLS1 IFT80 ILF3 INCENP INTS7 IPO11 IQGAP3 JPT1 KCTD9 KIF11 KIF14 KIF15 KIF18A KIF18B KIF20A KIF20B KIF23 KIF24 KIF2C KIF4A KIFC1 KMT5A KNSTRN KPNA2 KPNB1 LARP7 LBR LDLR LIAS LIN9 LMNB1 LSM3 LSM5 MAD2L1 MDC1 METTL4 MIS18BP1 MKI67 MRPS18B MTF2 MTFR2 MXD3 MZT1 NCAPD2 NCAPG NCAPH NDC1 NDC80 NEK2 NUCKS1 NUDCD2 NUF2 NUP205 NUP35 NUP98 NUSAP1 ODF2 OIP5 PARPBP PCNT PDS5B PGAP2 PGP PHF19 PIF1 PIM1 PIMREG PLK1 PLK4 POC5 POLE PPP1R10 PRC1 PRR11 PSRC1 PTGES3 PTTG1 RACGAP1 RAD21 RAD54L RANGAP1 REEP4 RFWD3 RNF26 RRM2 RSBN1 RUMY4 SACK1D SCLT1 SF3B3 SFPQ SGO1 SGO2 SKA1 SKA2 SLC25A40 SMC3 SMC4 SMCHD1 SMIM14 SPAG5 SPC25 SS18 STIL STK17B TACC3 TAF5 TCERG1 TICRR TOMM40 TOP2A TOR1AIP1 TPX2 TROAP TTF2 TTK TUBA1C UBE2C UBE2S UBE2T USP1 WEE1 ZGRF1

Column: 41467_2018_5258_MOESM19_ESM.xlsx-dif_expression_p_0_05_logFC0_5-Unnamed_1
Caption: mitotic fibroblasts. a Experimental layout. Fibroblast cultures from different age donors were treated with kinesin-**5**  Supplementary Data 5
Genes (19): ATOSB CCND1 DYNLT3 GBE1 GDNF MEIS1 P4HA2 PLK3 PLXNA3 RAI14 RHNO1 SLC16A3 SMO SPIN4 TAF13 TMEM87B TSPAN13 UFM1 ZC3H4

Column: 41467_2018_5258_MOESM25_ESM.xlsx-dif_expression-Supplementary_data_11_Senescence_core_signature_genes_differentially_expressed_in_10y_vs_10y_siFoxM1-depleted_mitotic_fibroblasts
Caption: senescence core signature (Fig. 5h, i; Supplementary Fig. 6i; Supplementary Data 10; Supplementary Data **11**)  Supplementary Data 11
Genes (44): ACADVL ADPGK ARID2 ATOSB B4GALT7 C2CD5 CCND1 CHMP5 CNTLN CREBBP DDA1 DGKA DYNLT3 GBE1 GDNF GSTM4 ICE1 KCTD3 KLC1 MEIS1 NOL3 P4HA2 PCIF1 PDLIM4 PDS5B PLK3 PLXNA3 POFUT2 RAI14 RHNO1 SLC10A3 SLC16A3 SMO SPATA6 SPIN4 STAG1 SUSD6 TAF13 TMEM87B TRDMT1 TSPAN13 UFM1 ZC3H4 ZNHIT1

Column: 41467_2018_5258_MOESM25_ESM.xlsx-dif_expression-Unnamed_1
Caption: senescence core signature (Fig. 5h, i; Supplementary Fig. 6i; Supplementary Data 10; Supplementary Data **11**)  Supplementary Data 11
Genes (45): ACADVL ADPGK ARID2 ATOSB B4GALT7 C2CD5 CCND1 CHMP5 CNTLN CREBBP DDA1 DGKA DYNLT3 GBE1 GDNF GSTM4 ICE1 KCTD3 KLC1 MEIS1 MT-CYB NOL3 P4HA2 PCIF1 PDLIM4 PDS5B PLK3 PLXNA3 POFUT2 RAI14 RHNO1 SLC10A3 SLC16A3 SMO SPATA6 SPIN4 STAG1 SUSD6 TAF13 TMEM87B TRDMT1 TSPAN13 UFM1 ZC3H4 ZNHIT1

Column: 41467_2018_5258_MOESM22_ESM.xlsx-dif_expression-Unnamed_1
Caption: Fig. 3a (Supplementary Fig. 6c). RNA-seq revealed that FoxM1 repression altered the abundance of 5**8**  Supplementary Data 8
Genes (143): AKAP8 ANAPC1 ANAPC10 ANAPC13 ANAPC7 ANLN ASPM AURKA AURKB BIRC5 BORA BUB1 BUB1B BUB3 CCNA2 CCNB1 CCNB2 CCNF CCNG1 CCNG2 CCNK CDC20 CDC23 CDC25A CDC25B CDC25C CDC27 CDC6 CDCA2 CDCA3 CDCA5 CDCA8 CDK1 CDK2 CENPE CENPF CENPV CEP164 CEP55 CETN3 CIT CKAP5 DDX11 DLGAP5 DSCC1 EML4 ERCC6L ESPL1 FBXO5 FSD1 HAUS6 HAUS7 HAUS8 HELLS HGF HMGA2 INCENP KATNA1 KIF11 KIF15 KIF18A KIF20B KIF22 KIF23 KIF2C KMT5A KNTC1 LMLN LRRCC1 LZTS2 MAD2L1 MAD2L2 MAP9 MAPRE1 MAPRE2 MAPRE3 MAU2 MIS18A MIS18BP1 NCAPD2 NCAPD3 NCAPG NCAPG2 NCAPH NDC80 NDE1 NEDD1 NEDD9 NEK2 NEK6 NIPBL NUDC NUF2 NUP37 NUP43 NUSAP1 OIP5 PBK PBRM1 PDS5A PDS5B PES1 PKMYT1 PLK1 PMF1 PTTG1 RAD21 RAN RCC1 RCC2 RGS14 RNF8 RRS1 SAC3D1 SACK1D SEH1L SGO1 SIRT2 SKA1 SKA2 SKA3 SMC1A SMC2 SMC4 SPAG5 SPC24 SPC25 SPDL1 TARDBP TENT4A TIMELESS TIPIN TPX2 TUBB TXNL4B UBE2C USP16 WEE1 ZC3HC1 ZNF830 ZW10 ZWILCH ZWINT
